Paper: PMC12278046
Gene lists read by software from the paper's tables and supplementary files (Rummagene). Names were converted to human gene symbols, whatever the organism studied; row order is not kept.

Column: PRCA-19-e70014.nxml-TABLE_3-Unnamed_1
Genes (48): A2M, ADGRB3, APOA2, APOC1, APOC4, ARHGAP9, BTD, BTLA, C1QA, C1R, C4BPB, C5, C6, C8A, CA2, CCL14, CFD, CFI, CHGA, CLU, CPN1, EFEMP1, F12, FGB, FGG, GC, GP1BA, GRM8, HBQ1, KLKB1, MFAP4, NCBP3, PPBP, PRG4, PSMB3, PWWP3A, QSOX1, SBSN, SELENOP, SERPINA1, SERPINA5, SERPINA7, SERPIND1, SLC44A2, SNTB2, SPP2, THBS1, VWF

Column: PRCA-19-e70014.nxml-TABLE_5-Unnamed_0
Genes (34): ACSF3, AMBP, APOC1, BTD, C1QA, C1QC, C1R, C4BPB, C6, CFAP47, ECM1, F10, F13A1, F13B, F9, GSN, HABP2, HBQ1, HGFAC, IGFBP2, ITIH1, ITIH2, MFAP4, PLG, PON1, QSOX1, SERPINA1, SERPINA7, SERPINF2, SLC44A2, TTR, VCL, VWF, ZNF275
